Gene lists read by software from the paper's tables and supplementary files (Rummagene). Names were converted to human gene symbols, whatever the organism studied; row order is not kept.

Genes (370): TENT5A, SLC4A10, ZEB1, NRXN1, PIAS3, CDK2AP1, EYA2, KALRN, CX3CL1, PPARGC1A, IFI44, CDKN2C, FBXO17, GPI, SPEG, DKK3, PDLIM5, PIGQ, VGLL4, SRPX, BMPR1A, THSD7A, ZC3HAV1, ZNF776, ZNF880, WASF3, TIMP3, TCTN1, WASL, TGFB2, NRN1, PRICKLE2, NIPSNAP2, SERPINH1, MASP1, SPARCL1, RHPN1, PLXNB2, SPON1, SEC61G, CHLSN, ANGPTL1, CSPG5, IGSF3, CTSK, CRIP2, DYNC2I1, PNMA2, AQP4, SLC1A2, S100A6, PTPRZ1, ABI2, MECOM, NRSN2, GNG12, CPNE4, PTPRS, ABHD2, MED12L, SPRED2, OS9, TENM4, OAS3, P3H4, BCR, CHL1, FGFR3, DDAH1, CNR1, PLCG1, RASA4, CHPF, TMT1B, SPDYE9, COL4A1, ABLIM1, GABBR2, SMAD1, MZF1, COL4A2, LRATD1, WEE1, MDK, FNDC3B, MEGF8, NREP, APLP2, PDGFC, HS2ST1, SESN3, TCTN2, PAX6, CAPN2, AKT2, ARHGEF12, GJA1, PRCP, GRIK5, CCDC80, AEBP1, OSBPL6, PSD2, LDB2, ISG15, HEY1, RNF180, TAF1C, COL5A2, SETBP1, SORBS1, ITGB8, GFAP, RAB13, BRAT1, CALD1, KCNIP1, B4GALT5, PCDHGC4, NRCAM, PTGFRN, NR2F1, DROSHA, TEAD1, TP53, CST3, JAG1, HOPX, UBE2L6, IL13RA2, DUSP6, EGFR, EDNRB, ZNF260, ADAMTS6, FIGN, EPDR1, NKAIN3, FKBP9, GRIA1, TMEM132A, SPOCK2, MCC, FAT3, NEK6, PALLD, CSRP2, TIMP1, FZD3, LTBP3, POLR2L, EPAS1, POSTN, BMPR1B, TMEM47, PLXNA4, AR, CRIM1, EZR, TLCD1, DISP3, SPARC, LAMB2, CCN1, P2RY1, TRIM9, SPRY4, ELN, GLI3, ASAP1, PRKD1, RAMP1, PCDHB12, SLC24A3, CSRNP3, AK4, NTNG1, LMO4, FAM107A, ZBTB20, STON2, LRRN1, THRB, CHN1, DOCK7, PPIC, S1PR1, SLC35G2, THBS3, LAMA5, ATP1B2, PCDH18, ZNF544, KLHDC8A, DNAAF19, CDH6, NAV2, HSPB6, SRI, MSI2, CDK14, EFEMP1, TMEM67, CDH10, SLC4A4, CACHD1, CAMK2D, SPPL2B, TLK1, PAM, CTNND2, TTYH3, HES1, ARHGEF26, CD151, CPNE5, PKM, SMAD3, NID1, C1R, MAOB, ADCYAP1R1, SNCAIP, GRIA3, EFHC1, WLS, USP18, SFRP2, ADAMTS9, PCDHB7, S100A10, SLC12A4, S100A16, BRD3OS, LRP1, CDCA7L, SFRP4, ASAP2, TNC, NSMF, ACSS3, IGFBP5, HSPB8, ROBO2, FREM2, TRPS1, BOC, PCDHGC3, ARF3, SDC3, PGAP1, TP53BP1, NES, MT1F, METRN, JAM2, CDC42EP4, ANTXR1, BSG, DCLK2, POU3F2, MAPK1IP1L, RHOJ, NHSL1, LAMP5, NFIA, ATP13A4, ZNF606, LRP1B, EPHA4, IFT22, GPD2, ANKFN1, DOK5, MLC1, TLE1, MEST, POU3F4, FKBP10, STMN3, PLOD2, BMPR2, FAM3C, DHRSX, GADD45GIP1, STK36, DIO2, SCG2, TENM1, PLTP, ZFP36L1, SNTG1, RPH3A, IGFBP2, CD59, CMTM3, PCDHGA10, GSG1L, LCAT, INTS1, ACTN1, GRIK1, BICD1, TNFRSF19, SALL2, GANAB, BBS1, RGMA, RFX4, PCDHB3, ALDH1L1, DPP6, ZNF814, DMPK, DENND2B, RHOC, BLM, DAG1, ARHGEF17, ITGA7, LMO3, IGDCC4, ID4, LAPTM4A, CROT, FLNA, VIM, BBOX1, F3, QTRT1, PKIG, SULF1, PDE4D, ANKRD35, CNN3, EFEMP2, ITGA3, KLHL25, DCLK1, LHFPL6, CARMIL1, PARVA, FSTL1, PPP1R16A, ATP1A2, ARL4C, DTNA, NMB, TAF6, TFPI, DPY19L3, PLSCR4, NT5DC3, RORB, PKIB, DAPK1, PLPPR4, CD99, DNALI1, NOTCH2, SHROOM2, PPP2R1A, RAVER2, PCDHGC5, MYO10, LGALS3, GOLIM4, PCMTD2, MAGED1, MT1M
Column: ADVS-12-2406624-s002.xlsx-Table_S2-Unnamed_10

Genes (2315): CRIPT, MYL6B, MSI2, SEPTIN9, CETN2, PSRC1, NUP50, RNF5, AASDHPPT, PPP1R35, YTHDF1, RPF1, SNX22, PTPRN2, TERF1, CPE, ARMCX3, CSE1L, MSRA, ORMDL3, TNC, LSM6, RWDD4, CDK2AP1, SDR39U1, REC8, MTFR1L, KMT5B, TMEM59L, AEBP1, TNFRSF19, NPEPPS, CAMK2D, SYT17, PSMD4, AKIP1, CAMK2N1, SRF, CCDC88A, MKKS, CCDC167, UBXN4, NFS1, TTC14, EXOC4, SNRNP27, MAZ, LEO1, MEX3D, SYNE2, ELP6, EPRS1, ACBD6, NRCAM, NDRG3, SS18L2, ARHGEF26, ARL16, SLC39A3, SENP6, LRRN1, CACNG7, PTPRS, PPP2R2B, SLC39A6, RBM10, FEM1B, RMDN3, IK, NHERF1, TTL, UBE2D2, GATAD2B, RAD50, SLC25A23, ATOX1, ZNF814, WSB2, EIPR1, TCF12, MATN2, KLHL7, GCSH, SLC35B1, DCTN6, ATP5F1C, DSTN, ISOC2, EMC4, NOP58, HILPDA, HAGH, DAPL1, EEF1E1, ZNF32, FAM162A, MTRFR, POLD2, SLC4A8, SUPT16H, TMEM183A, FXR2, ESF1, ASNS, TIMM9, CNN3, RBBP4, NTPCR, COPS6, PPP3CA, TMT1A, EAPP, PCNA, CASC3, CGGBP1, RASD1, VPS11, PTMS, EIF3I, TPM1, AHCTF1, C1orf122, IFT27, RHNO1, LTBP3, VCF1, SMARCC1, MRPS15, DGCR2, ACTR10, PID1, ACADM, SLC35F1, MRPS22, PRRX1, TIMELESS, PARL, DTX3, RAD21, CNIH3, PPP2R5E, CASK, GRAMD2B, DCTN3, VMA21, GRSF1, CNBP, STARD3NL, SLC25A4, METTL5, MED19, MRPS28, CNOT4, NT5C, HINT2, NUDCD2, SUCLA2, CHD7, CHCHD3, WDR41, GNAZ, DCAF16, MRPS11, CRMP1, TMPRSS5, STRAP, CHPT1, ARC, SLC1A2, MRPL33, HNRNPH3, CRYGS, RABGAP1, ALDH3A2, CARS1, DNTTIP1, GNA11, CDK16, ST3GAL5, PSMB7, MSANTD4, TMOD1, CDKN2C, PTGFRN, TMCO1, PSMD7, STMP1, SEC23B, CEBPZOS, KPNA6, POP5, SAP30, TCEAL7, MMADHC, B4GALNT4, ADH5, KMT2C, SSRP1, BDH2, POLR2M, CARHSP1, RETREG2, TXNL4A, PAIP1, COLGALT2, RGMA, PCYOX1, SNRPD3, CRKL, TBC1D5, LHFPL6, ASTN2, SRSF8, THAP5, EBNA1BP2, UBE2L3, PCDH9, OCIAD1, WDR12, SEC61A1, THRAP3, PHF5A, SHMT2, SSB, ATP1B1, SAP18, MEAF6, RAD51C, PLPPR1, MTHFD1, STIM2, RCN2, ACYP2, RAD23A, MRPL41, FIP1L1, SERP2, HPS4, TLK1, BAZ1B, IER3IP1, SLC39A14, PHAX, ZHX3, NSMCE1, LNPK, NIT2, SESN3, CAMLG, ASF1A, R3HCC1, SLC6A8, SEPTIN3, ZFAND2B, TMED1, SMIM14, ZC3H14, NIFK, NGDN, FIBP, RNPS1, NNT, PSME2, PFDN6, ENAH, HAP1, SPATS2L, AVL9, MKRN1, PFDN4, POP7, SERINC5, DNMT1, CNP, BPGM, NFASC, FBXO32, SMIM19, VEZF1, GOLGA7, NREP, CCT3, HOXA7, TEAD1, DLGAP4, PJA1, HEY1, FYN, TCEAL3, PRTFDC1, ACTR6, PDIA6, CIAPIN1, MRPS5, LFNG, BSDC1, ECSIT, SPTSSA, NDUFS1, MAGI2, HDHD2, IFI27L2, LARP4, NUDC, TSPAN3, PSMG2, ADCYAP1R1, POGK, SRPRB, IFTAP, C15orf61, SPTBN1, IARS1, RAB9A, TCAF1, GATD1, SDHB, P4HTM, LONP2, SMIM10L1, NLGN2, SUPT20H, APBB1, LANCL1, MSX1, DCAKD, ZNF462, HEPACAM, IDH3G, DHX36, ITM2C, BEX4, RNASEH2B, SCAP, STUB1, MEIS2, CHD6, BBOX1, RSRC1, CKAP2, GABARAPL2, APC2, HOXA10, RNF14, COA4, ATRAID, IDH3B, MARCHF9, TXNDC15, CALU, MZT1, EMC2, C1R, SMARCD3, ARB2A, MLC1, UQCRFS1, ALDH1L1, INTS10, MVB12A, GGPS1, ALDH9A1, NUTF2, SENP5, TMEM134, CABIN1, LAMTOR5, DHX9, SCRN1, ING3, PPA1, MRPS10, MAGEH1, UNG, SCD, ACAA1, PTPRA, POLR3K, LYPLAL1, RBM42, TCEA2, TCEAL9, GRIA4, MTA1, ANTXR1, CMTR1, DNER, PFKM, XPA, ZC3H7B, NF2, HACD3, VPS72, CTTNBP2, GNG12, LYPD1, DDX49, PSMC2, PCMTD2, ZEB1, GRIA3, WDR45B, RNF11, LARP6, MT1G, MRPL50, PDHB, MT1M, ZSCAN18, EID2, CSTF3, SRPK2, FADS1, MRPL51, NLK, STX10, STAM2, CSPG5, ILK, IFT25, MRPL9, KIDINS220, APPL2, PHYHIPL, SCG3, CCM2, PYURF, HIGD1A, PHLPP1, FAM110B, TRIM37, ARMC10, NFIX, SCAMP1, EI24, TOMM40, GPKOW, ZNF706, SNRNP25, PCCB, BCL7C, NSD2, HP1BP3, CHN1, ATP2B4, NCBP2AS2, ERBIN, LSM1, MEST, MRPS35, SEMA6A, RAD17, ALKBH7, POLR3H, YLPM1, KCTD7, CTSF, ZNF146, CHCHD6, CLTB, ACTL6A, NFE2L1, TSLIG3B, MYH10, LMNB2, TMEM205, SEC22C, POMGNT2, APEX1, RPA2, DYNLRB1, FUNDC1, STOML2, KGD4, PIK3CA, PSMD11, TRIAP1, SOCS2, SIRT2, RUFY3, ZC3HC1, ITGAE, CLASP2, PCDH17, FIBIN, VDAC2, BLCAP, DLG1, SMAD2, LYRM2, DPP6, ATAT1, SIVA1, RBSN, NDUFS3, PNPLA8, CAPN5, UTP11, PRKDC, RND3, MAP4K4, PLP1, GOLM1, LMO3, EBAG9, USP10, TMX2, CPSF4, SAP30L, ARHGAP35, DYNLL2, CDC26, TSPAN7, CASKIN2, KEAP1, TAX1BP1, HSPB1, ARIH2, COPS5, CCDC92, TMEM106B, SYNM, VMA22, VPS8, SELENOH, GTF3A, FLAD1, AIF1L, NBR1, SRP19, TIMM8B, PEG10, CEBPZ, METTL2B, ALDH6A1, XPO1, SLC37A3, MAGOHB, PAQR4, ENOPH1, SRPX, SNAPIN, LSM14B, MIMS2, TIA1, GTF2IRD1, DCLK2, DUT, BORCS8, MT-ND1, SAR1B, ANAPC7, TM2D1, NPAS3, TMEM132B, RPRD1A, CDKN2A, RORB, ZMAT3, SIGMAR1, AAMDC, ATP5PD, ZRANB2, DYNC1I2, TTYH1, RALBP1, TRIM2, ZNF638, SH3PXD2B, CBX1, SPIN1, CSNK1E, NUCB2, TMED4, CPSF6, SH3BGR, ATXN7L3B, NSL1, DCTN2, ELP5, DPY19L3, INAFM1, VDAC1, SYT11, TARDBP, PSMD10, NRXN2, RFTN2, SMARCE1, KIF22, PRADC1, ALKBH2, SMYD2, HCFC1R1, COX11, NABP2, USP47, COMMD3, E2F3, MAD2L1BP, TMEM248, MRPL37, BRD8, MPST, PHB2, RPF2, CYREN, C8orf33, SWI5, TMEM14B, POLR2J3, MRPS26, TRAPPC2L, KMT2A, NUDT16L1, ABAT, RO60, SNX1, NES, APOO, CLPX, DYNC2I1, JAM3, NSFL1C, MRPL18, NPDC1, LRRC58, RUSC1, ARL6IP6, PSMC1, FAIM2, CLIP3, ZNF84, RBFOX2, DLST, SRP9, CXXC5, ARL1, TIMM50, CFAP298, ASAP1, DENR, CCDC80, PEX19, NFIB, PAPSS1, ZNF639, LUC7L2, MRPL27, ZMAT5, DYNC1LI2, MORN2, TIMP2, SRSF9, CMC2, TMEM106C, DDX56, PLPP3, PPIC, CLNS1A, IMMT, RHBDD2, GAB1, STK17A, RDH11, URI1, MRPL58, MRPL13, CDIP1, LRIG1, CCT5, EIF2AK2, NRSN2, FAM32A, ALDOC, SPECC1, PPA2, LAGE3, C2orf68, DCLK1, RNFT2, SLC25A29, INO80E, SCARB2, PHC1, ANAPC13, FTSJ3, MRPL4, RUVBL1, BBS2, TBC1D7, AKT2, MICU1, TCEAL5, LAMTOR2, RPUSD3, CLIP2, FEZ1, ADI1, CAMK1, DPYSL2, MAGOH, NMB, C5orf24, CDC5L, CNPY4, NDUFAB1, YPEL3, USE1, TFDP2, TAF12, MZT2A, MAP4, PSMG3, SMIM7, DDR2, OLA1, MYLK, DCAF5, F3, MANBAL, EIF3M, SCD5, TRIM9, PNKD, MRPL55, TXNDC17, FLYWCH2, BOLA2B, NELFE, PSME3, STAMBP, VAPB, PHF23, FAT1, NRXN1, CIAO2B, ACBD5, C18orf21, MRPL11, PDAP1, TCERG1, COL6A1, TMEM128, LRRC42, SEC13, TIMP4, DNAJC9, PSMB2, DPM1, KLHDC3, POLR1H, HMGB3, GSTM3, ECI2, MRPS12, WDR82, ITGB1BP1, RDX, NT5DC2, KLHDC8A, USP16, PSME3IP1, PLRG1, FKBP10, PDIA4, NR2F1, SEPTIN8, UBE2D4, CDK14, APBA2, SCAMP5, DDRGK1, LETM1, IFT52, SLC20A2, DENND2A, TRMT112, UBE2E3, CTXN1, ABCF2, FUBP1, ARHGEF9, SRSF4, TMEM147, PTOV1, NOP56, SMARCD1, PMM1, TMEM11, SMC4, ID4, GPATCH11, NAP1L4, NDUFAF3, NDRG4, ARL2BP, GFAP, SBDS, SLC25A11, CFAP36, MBOAT2, OXCT1, ATP1B2, ELOF1, SRP68, PDS5B, ERG28, TIMMDC1, PMP2, NDUFB4, DNAJC19, ANKRD17, VXN, WLS, PBX1, UBE2I, NENF, DHPS, GJC1, KLC1, TCEAL4, MPV17, IP6K1, CSNK2B, IFT43, NDUFV2, NKX2-2, ZNF445, COPS3, COX20, LRRC8A, TMX4, ANP32E, PRDX5, BRD3OS, GDF11, NIN, MRPL48, GOLM2, NAA20, PNN, AKT3, PLPPR2, COA5, CHID1, AKIRIN1, SHISA4, EXOSC4, PLEKHA5, CCDC124, EIF4A2, PPP5C, CALD1, TERF2IP, ATP5F1D, GTF2F2, SDHAF3, RAB33A, PBRM1, PIP4K2B, NDUFS2, RFC5, GLCCI1, DAXX, BTBD6, APC, PGM1, DDAH1, PRUNE2, TIMM44, PSAT1, LARP7, ACOX1, NOP16, MRPS18C, UPF3A, RAB6B, CYSTM1, AIMP1, SERBP1, TSPAN5, MT-ND5, MAPK1, OBSL1, STXBP1, UBTF, MARCHF5, CD320, BCCIP, RAB29, SPATS2, DMTF1, DCUN1D5, DDR1, TP53, CWC15, NDUFAF4, U2SURP, ELOVL2, ZBTB18, NCAM1, TSR3, SNX27, UQCC3, ZNF91, NARS1, FAAP20, HARS1, EPN2, BET1, TM2D3, TMEM178A, TSEN34, DPH7, PRMT2, PHF19, COPZ1, PNISR, SLC23A2, TRMT10C, SNRPN, TAOK3, ZNF302, VPS25, RAB2A, QPRT, MEA1, LAMP2, TMEM14A, MRPL35, TP53I3, MTIF3, NLRP1, TTC1, EIF2S1, ASB8, ZYG11B, VAMP2, UFC1, AGAP1, ZBED11, ROBO1, ATN1, MSMO1, GDI1, PSMG4, AP1S2, TSR2, CBX5, RUVBL2, UQCRC2, KIF3A, PMPCB, SURF2, DPY19L1, MYEF2, NAXE, PNMA1, TWF1, MAGI1, UBE2L6, TSR1, AMER2, MTPN, PCED1A, OARD1, PSMF1, COX14, ESD, PPP2CB, CCDC137, TADA3, CYB5A, PRPF31, PPP2R1A, AP1S1, CTTN, COQ4, MRTO4, C19orf12, RANGRF, MT1X, PDE4DIP, CCZ1, ENHO, MRPL39, COMMD4, ZNF664, GLO1, PIN4, EXTL3, KDM1A, BCAP29, FAM89B, DDX39A, PEPD, CFDP1, PAICS, DDB1, CDH11, PPP1CC, PRPF6, SPCS2, POLR2H, GPS1, KHDRBS3, YIF1A, C14orf132, MRPL2, GOT2, YAE1, HSPA9, PITHD1, ARHGEF3, OCIAD2, FOXN2, NUDT4, GLT8D1, PYGB, CSTPP1, FHL1, TXNL1, SUN1, DYRK4, MXI1, GNPDA1, UNK, AGT, ERI3, ZNF768, SUZ12, CDC16, EMC9, SCAND1, STRADB, CFAP20, TMEM54, NDUFB5, EIF2B1, COA6, ABI2, KIAA1143, SEC62, MFGE8, NAT14, CISD1, NDUFS4, CDH2, H2AX, TMED10, FEZ2, GSK3B, POLR3F, ZMPSTE24, IFT22, DMAC1, ARHGAP5, UROD, USP1, LDLRAD3, DHX30, SLC22A17, TARS1, FEN1, POP4, NPIPA1, BRAT1, MTCL2, TNRC6A, SFXN1, ZFYVE21, SAP30BP, YIPF3, MAML2, TMEM9B, PRRC2B, PSMD6, MRPS14, ALYREF, TAF7, NLGN4X, KLHL42, MRPL42, NEDD4L, SLC35A5, AGGF1, SS18, POU2F1, SF3B4, LYRM4, PPP1R21, ANAPC5, TMEM158, TZMP1, MDH1, MTX2, GADD45A, ENO2, C22orf39, SMAP1, AHCYL2, DEXI, MFF, REPIN1, JAM2, EDNRB, TSG101, CTPS1, AK4, CSNK2A1, ABCD3, FAM171B, MT1A, MITD1, WEE1, BRD3, AIP, GNPTG, PIN1, PRKRA, PRMT5, AAMP, GCAT, PSMA3, EIF2B3, DMAC2L, ZNF121, OLFM2, NT5C3A, DST, S100A16, GLRX5, ARL3, TMEM208, IVD, SPG11, REXO2, ZBED5, APP, MTLN, CKAP5, KLHL24, MAGEF1, ATG14, TRAPPC4, GLOD4, TOP2B, KLHDC2, EIF4H, ANK2, CDKN1B, KIF21A, CLU, EIF3B, MSH6, MRPS31, APBB2, GNPAT, CCT2, RPA3, SULF2, ETFRF1, ATMIN, CADM1, PFN2, FZD3, COPS4, SKIC3, TMEM41B, ST13, RBMX, HSD17B14, PNMA8A, MRPL46, ADD3, SCG2, MRPL40, DPF2, PEMT, SPOCK1, PPHLN1, ATXN10, MICOS13, RTL6, EZH2, TSC22D1, ECH1, OGFOD3, SRM, HMGCS1, GTF2A2, ASCL1, DPM3, ZFPL1, UNC50, RNASEH2C, KCNJ10, SNRNP200, ECI1, OSGEP, PTGES2, RIMKLB, TMEM132A, MKLN1, TNFAIP1, SLC30A9, TATDN1, SCRIB, PLGRKT, FAM3C, MRPL43, CLIC4, PAF1, RBFA, MPHOSPH10, METTL3, RASA4B, NDUFA10, ARF5, UBE2G1, CD9, CCT7, DNAJB5, TRIR, TTC3, MRPL57, PACC1, DHX38, SFXN5, B3GAT3, RAB5IF, SAMD1, HSPA13, RNF141, CLPTM1L, NFKBIL1, ITGA7, ATP6V1D, ASNSD1, ZNF292, ETV1, SOX6, QDPR, PMVK, SYTL4, MEGF8, TSPAN31, CSRP2, EIF1B, TMEM120A, RAB10, SV2A, NUDCD3, G6PC3, MALSU1, CDC42BPA, MRPL52, POLR2G, CDK6, B3GAT1, MAPK8IP1, BARD1, WDR18, C12orf76, EXOSC6, ADD1, AK2, PEX26, LSM10, PTRH2, GPC1, NELFCD, MAPK9, SNRPA, COA8, TPRKB, CAMSAP2, ABL1, MAPT, YARS1, MLF2, DIMT1, HSD17B10, TIMM10, THOC7, SPG21, SMC2, TIMM17A, C1QL1, CPXM1, ERLEC1, CNPY2, NDFIP1, ARHGEF7, NDUFA12, POU3F3, CMSS1, TXN2, TSPAN6, CREBZF, NICOL1, KPNA2, KPNB1, TMEM178B, IGSF3, PIGU, BACE1, MRPS6, FJX1, GCDH, LMO4, KIF5A, TCEAL2, TMEM237, SCOC, MRPS33, CKAP4, KAT2B, FARSA, MRPS34, WASHC3, ZBTB35, FAM168B, TLE1, ALDH7A1, MNAT1, FAHD2A, GNL3, ANTKMT, LUC7L, SKIC8, CS, FBXL5, ZNF431, PPIH, ANKIB1, SLAIN1, GIPC1, CAV1, MYG1, SEC61B, EXOC7, YTHDF2, CPNE1, TCEAL1, QSER1, DECR1, GET3, BCAR1, EHMT2, DVL2, IPO5, LAMTOR1, HRAS, MRPL3, TFPI, PTRHD1, DAG1, RABAC1, RAB3IP, RRP36, HMOX2, SCAMP3, BMI1, MANF, SEC63, NBDY, NSD3, FAM131A, PLEKHB1, SPCS1, ELN, SQLE, POLR2D, UBXN7, RABEP1, KDSR, ZBTB4, SPARC, GTF3C6, ASTN1, AQP1, LCMT1, PIGF, UBA2, PWP1, FAM229B, MED31, SF3A3, EEA1, PHF14, NUB1, COMT, ATPAF1, DDT, GLG1, CHURC1, ANP32A, SMPD1, SMDT1, RCN1, SLC25A36, LAMTOR3, CUEDC1, APPBP2, CREB5, ACSL6, ZNF532, PTK2, TOMM20, PTGDS, LSM4, MRPL16, USP39, STARD10, GPANK1, DPY30, DNAJB2, MRPL21, GRIK3, PSMB9, FAT3, MCRS1, MRPL15, UBQLN2, DBN1, CDO1, TCEAL8, SOX12, BAG5, UCK1, AAAS, ATP5PB, MTCH2, RALY, SEPTIN11, PTS, RDH10, SDF2, SALL3, HPF1, MAP3K13, UBA3, SMIM30, HSPA2, C11orf58, SOX2, MTHFD2L, DCAF7, LRFN4, GOLIM4, MREG, RHOU, RTKN, ADNP, PDCD7, CLPP, URM1, EIF4G3, SCARA3, NLGN1, MPLKIP, RFC1, PSMB5, EIF2AK1, THRA, PHACTR3, MSI1, MRPL20, RBM28, CES2, MXRA7, S100A6, CDK5, ADGRL1, MTSS2, NCBP2, PMF1, MEX3A, PIP5K1A, SLF2, HS2ST1, FDFT1, NOTCH2, SAT2, FKBP2, PDCD6, TNIK, TCEA1, ZNF580, HAUS1, GTF2H5, GART, CCDC28B, SSR2, VCF2, WDR13, BLOC1S4, ZNF43, MIEN1, CCDC25, NDUFS7, ZNF358, CNOT7, CLEC11A, MED24, AIG1, ABHD14A, ANXA6, BMP7, PARP2, ZNF711, PRCC, USP11, PSMA4, METTL2A, ADGRL3, SMARCAD1, ZFTRAF1, IGFBP5, THUMPD3, ARPP19, MRPL12, MESD, PHB1, CIPC, PCM1, SPTAN1, CAND1, CD99L2, SETD5, ACAT2, RTL8C, FOXG1, PCGF2, POM121, PSMB3, SHC2, HNRNPR, PGM2L1, DMAP1, YEATS4, MOSPD3, EBP, BAALC, SPARCL1, PFDN2, NDUFA9, AIMP2, CLDN12, GAP43, SREK1, CD24, BUD31, NADK2, DDX42, TOX4, TASOR, CTNND2, TRO, AFG3L2, ILF3, UBE2E1, YWHAG, ZFR, ADISSP, GID8, ZIC1, ABCA3, VPS28, SMARCC2, PARP1, UBR7, HDDC2, KIF5C, ZCRB1, TUFM, RTL8A, RCOR3, CAPRIN1, PDE8B, MRPS18B, MAP4K5, RGMB, DNPH1, MRPL47, TUBG1, CDC50A, RNF24, GAS2L1, NDUFA8, MRPL22, PRAF2, RFXANK, PDLIM3, ATXN2, PCBP4, SGCB, COMMD2, LIN7C, ELP2, HMGN3, PAK1IP1, MSANTD3, SLC35E2B, UBE2H, CELSR2, FXR1, MCM3, DLG5, VGLL4, SMAD9, METTL26, PRKRIP1, CFAP97, RTF1, GEM, GADD45G, POM121C, RARRES2, CBR4, KIAA1549, TMEM167A, WASL, B4GALT2, SENP2, CCDC90B, NONO, GYG1, AP2M1, PUF60, MUS81, BABAM1, PSMD3, ACP1, GATM, CHD4, FARSB, RB1CC1, STX8, RBMX2, C1orf21, IMMP1L, TM7SF2, HTATSF1, CAMTA1, TNRC6C, NARF, MLH1, C19orf53, AARS1, TAP1, RAMP1, NXT1, COA3, NDUFB3, AHCY, PIK3R3, CHTOP, VPS26B, TCIM, ORC4, DNM3, PAFAH1B1, ADSL, KIAA0232, NTMT1, MRPL28, LRRN3, AK6, SMC3, LSS, RND2, HYI, CRYL1, JAGN1, DCXR, SCCPDH, SUMO1, DYNLT2B, XRCC5, NUBP2, MRFAP1L1, STARD7, DHRS1, CRYBG3, PRELID1, KIAA1191, AQP4, PJA2, ERGIC3, FAM168A, EIF2B5, SMYD3, PSMD14, RNF157, RAB22A, HDHD5, AKR7A2, FOXRED2, TNRC6B, GALNT11, ADK, NUP42, FADS2, AKAP11, DPM2, DUSP12, INTS12, CAPN2, EID1, RHOBTB3, GGCT, FIS1, SDHC, RPAIN, LZTS2, UQCC2, PYCR2, STMN3, TRIO, PRELID3B, FAM219B, ZDHHC4, EPB41L1, ZNF655, GATAD1, ASRGL1, C11orf96, SACS, ZCCHC24, LSM2, PPP1R14B, MAPKAPK5, PPM1K, ARV1, PKIG, GPATCH4, CTNNA2, ZNF680, EPHB1, BRIX1, HLTF, PDLIM2, NFYB, BAD, PTPRF, THYN1, ZNHIT3, ZMYND8, GET1, RFX4, MAGED2, MT-ND4L, SMARCA1, SYNC, MPC1, BMERB1, HIP1, TIMM21, PIGX, PSD3, EFEMP1, RSBN1L, ZNF22, WDR6, TMEM9, DENND2B, H4C3, SSBP2, ATF7IP, GPSM2, LRATD2, SGCE, B9D1, IQCK, CPNE3, KIF1A, LSM8, NAE1, LARS1, FASN, MCUR1, PDZD4, OMG, BUD23, PCSK1N, PLOD2, PSMD9, TMEM126B, NAA38, PSMC5, RAB4A, KANK2, ZKSCAN1, CXADR, CKS2, SPAG7, TRUB2, KMT2E, HIRIP3, OXLD1, EFS, SYNJ2BP, TJP1, CHL1, KIAA0319L, SPRING1, SLC44A1, HIPK2, SLC4A4, SIKE1, KIF1B, NIPSNAP1, MRPS25, ZNF219, PSIP1, MRPS7, IFI27L1, REV3L, GIGYF1, RCHY1, RNF216, TRIB2, RNF187, SPART, HNRNPAB, HIBADH, CCDC12, MRPL34, ROBO2, BRK1, TINF2, SLC12A2, NCDN, MRPS18A, SOX9, HSPBP1, IRF2BPL, HDGF, TMEM126A, COMMD7, CETN3, C1orf35, NAV2, UBFD1, TIMM17B, ATXN2L, TCF3, ZNF326, UBE2V2, FOXK1, LSAMP, MICU2, DSEL, NKTR, SNN, ANKFY1, LIMA1, MLST8, PTPN11, MRPL36, CHCHD10, KLHL22, IMPDH2, NDUFS6, TM9SF4, PET100, SDHA, SMIM20, PLCG1, TNPO2, CNIH4, SNW1, COQ9, TSEN15, COPRS, CHCHD5, EIF5A, LIFR, PGAP1, PRKAR2A, BBLN, B4GALT5, EIF2S2, TSLIG1, CDK4, POLR2I, HIKESHI, PLAAT4, PALLD, CMC1, RRM1, STAU1, RIDA, NUPR1, PAXBP1, CYC1, UBN2, PRRC2A, NDUFS8, ATP9A, SSBP3, COL9A3, NTM, OPA1, CIAO1, NDUFV3, PELP1, NECAP1, NT5C3B, GAR1, NOL7, ISCA2, ARL6IP5, KDM4A, CUL5, MRPS23, TMEM141, PGRMC2, DRAP1, DLD, DHFR, ACAT1, PPIE, NFU1, ATP1A2, SELENOW, ORMDL1, POLDIP2, PSMC4, ZNF226, KIF2A, POLR2K, COPS8, METTL23, PTCD3, NCAPG2, ACYP1, TIMP3, MAP3K7, CYB5D2, RBM8A, MRPL24, ARMC1, NDUFA2, ELAVL1, KIF9, MRPS21, PDRG1, TCF4, ZNF106, NCOA6, NFIA, TMEM87A, RBX1, ACO2, LRP4, GTF3C2, CNTN1, FAF1, UQCC4, TNKS, MRPS16, IP6K2, CDC34, SSPN, DGCR6L, MRPL17, ITPA, GLTP, C3orf70, GSTA4, MYNN, ZBTB20, RSL24D1, TMEM14C, RWDD1, PPP1CB, WSCD1, DDX1, PFKFB2, VKORC1L1, CDKN2D, RRAGD, SF3B2, FDPS, BEX2, SUCLG1, CENPB, PCDH10, VPS41, CLCN3, FTO, PREPL, METTL9, ALG5, SPAG16, SEC14L2, HTRA2, SMARCB1, SERPINE2, DDX23, KHDRBS1, XRCC6, MGLL, PXMP2, TRAPPC2, CISD2, CBX6, NUDT9, YKT6, ITGB8, DKK3, MAP1A, TMEM129, NSUN2, MID1IP1, FH, CA14, DENND5A, PSMG1, HIGD2A, AHCYL1, KAT5, PDZD11, SUGP2, ANAPC15, CRCP, LRRC47, DVL3, PPP2R3C, HIBCH, APOL2, ING2, DEF8, EXOC5, IPO9, FAM131B, MLLT11, NMRAL1, UBE2N, EPM2AIP1, AURKAIP1, PA2G4, TRPT1, CLASP1, EHBP1, LGALS3BP, HSDL1, FASTK, SMIM26, GATC, PRDX4, PLPP5, SUCO, EXOSC8, LARP1, SDHD, MCM6, MAP1B, PRPSAP1, PQBP1, POLE4, MT-ND2, POLB, C15orf40, WASF3, TOMM22, CWC27, YWHAQ, TMEM60, WIZ, AGPAT5, CCDC93, DCUN1D1, RSPRY1, CDC42EP4, MARCHF6, EMC7, DDA1, MOCS2, ADAM22, NDUFA7, PURB, HADH, TRAPPC3, NTRK2, NDUFA5, SEPHS1, CCNG2, PTPMT1, SMIM29, BNIP3, POU3F2, MGST3, TNPO3, PTPN13, USP22, ZMYND11, CDC25B, PSMD2, ANKRD6, TMOD2, VBP1, VAPA, VTA1, RETREG1, VPS45, BRD7, RBCK1, CUEDC2, RTRAF, XPOT, ARHGEF10L, HABP4, TECR, BLOC1S1, TIPRL, CUTA, PPP1R37, MAP2K7, KNOP1, ZNF148, RAC3, RMND5A, RAE1, SRSF1, UFD1, COA1, MED25, RALA, ZNRD2, SMAD5, PDLIM5, TNK2, SNRPB2, GRHPR, CRLS1, FOXRED1, PLPP1, EXOSC7, DGUOK, PFDN1, ARNT2, HAX1, MPG, TRAP1, ADGRG1, PSMA5, KCTD3, PPM1B, LIMK1, FKBP3, FERMT2, ATP6V0E2, CDS2, R3HDM2, MCRIP1, LSG1, DCTN5, PSPC1, DAD1, CZIB, REEP2, ASXL1, RXYLT1, TAF6, GMNN, NOPCHAP1, PON2, C1QBP, ZNF704, WDR3, UBE2E2, SLC35B2, VDAC3, GPT2, UQCRC1, PPM1G, GNAO1, UQCC5, BTF3L4, PDCD2, CADM4, ZNF593, SNF8, CHMP2A, HNRNPM, LTAP1, TIMM23, TRIM24, FAM133B, TSN, DEAF1, TP53BP1, ENDOG, GOT1, LPIN1, SNRPA1, FAM181B, SPPL3, SLC35B4, DTNA, ILF2, NF1, PAFAH1B2, DPYSL3, TRIP6, ARHGAP1, LYRM7, SOX4, CMAS, FBXO21, DHX40, NDUFB6, KLF15, PLEKHJ1, ARID1B, HNRNPA0, LRRC37B, MT-CO1, SCNM1, ARPC1A, MRPL23, PGM3, PSMC3, ZNF738, SPIRE1, MRPL19, DCAF13, COX7A2L, RNF185, SRSF10, TPGS2, DAAM1, BOD1, METRN, TMEM230, EIF2B2, USP54, ZCCHC17, SMOX, DNAJC8, MRNIP, LRRC4B, CA11, PDHA1, CRYAB, BRWD1, CSKMT, KLHDC10, USP33, GPRC5B, SKA2, TMEM218, SF3B6, IAH1, PEX39, PNPT1, EMC6, BOLA3, RBBP7, TAOK1, NDP, MRPL32, BLVRA, COPE, UGP2, CHPF, LIMCH1, NCAM2, PRPF19, DYNC1LI1, PPP4R1, XRCC1, TUSC2, SEC11C, DIP2B, EMC8, RBIS, SLC25A1, NDUFV1, NAV1, GTF2I, NELFA, XRN2, CFL2, B4GAT1, TPST1, RTN3, NCKAP1, YAF2, PCMT1, IMPACT, LUC7L3, SMARCA4, SEMA5A, GTF2IRD2, NDRG2, TRIM69, FMN2, CCDC14, CEP57, NME4, LIX1L, PRPSAP2, TMEM263, NUP205, P2RX7, RP9, THSD7A, ZSWIM7, EIF6
Column: ADVS-12-2406624-s002.xlsx-Table_S2-Unnamed_11

Genes (766): MT2A, SERPINA3, COL6A1, CRAMP1, MTMR11, XYLT2, SPARC, L3HYPDH, PNMA1, FAM20C, ZNF404, P2RY1, SEC14L2, MCC, INTS3, GALNS, LRIF1, CCDC102B, TMEM234, SCCPDH, ARHGEF26, TRIP6, MEX3C, DENND2A, TUBB6, PSD2, KITLG, COL5A2, ZNF800, CXCL14, THBS3, PCDHGB6, PRDX6, SMOX, VGLL4, COL6A2, CTSK, CRISPLD1, ARHGAP5, DPH1, TJP1, USP48, ALDH3A2, ANK2, TAF7, EFNA5, GRIK5, SPAG9, PLCG1, FRMD6, GPR75, LHFPL6, TMEM161A, EEF1AKMT3, KIF21A, DDR1, HS2ST1, AKAP8, MT1X, CSPG4, CLEC18B, PARP6, BMP2, SLC39A14, BMP7, RND3, CHPT1, LAMC1, PPARGC1A, ROBO2, MOCS2, CHL1, FLNA, SOCS2, POFUT1, CLDN10, ACAD10, CADPS, DST, VSIG10, LTBP3, C19orf44, TRPM3, PLPP3, ARSJ, CLPTM1, OSCP1, FZD6, GRB10, NME5, MICALL2, DNAH9, SYTL4, PPP1R16A, BOC, TRAM2, CTH, WLS, ALK, C4A, DPF3, PLA2G5, ABCD3, EFEMP2, LRATD1, CROT, CHI3L1, GNG12, ITGB8, TMEM43, WDR13, GPR37L1, DIO2, ADAM12, SULT1C4, ZNRF3, ETV4, CABP7, MAP4, LAMB1, NPAS3, DPY19L1, AHCYL1, SH3PXD2B, CLBA1, ACP6, MMUT, CRYZ, TMT1B, ANKFN1, PRICKLE2, MICOS13, ELP4, ZSCAN18, JUN, POMT2, ZFAND3, TANC1, CRLS1, ECM2, SPEG, DDR2, SPRY2, NAV2, TMEM147, DNAAF19, COG5, PCDHGA2, PLSCR4, IGSF3, ZNF521, EDNRB, CDCA7L, DHDDS, SLC1A2, CCDC80, ACOT2, TTYH1, SMIM7, ATG9A, AHCYL2, IGSF11, GLT8D1, LMO3, ADAMTS1, ID1, YJU2B, UBE2H, IGFBP2, ERI1, ZNF585B, CTDSP2, STIM2, IL13RA2, CNIH3, NPHP1, CRIP2, BMPR1B, SLC2A10, LRATD2, ZNF460, QTRT1, PCDHB7, NRCAM, ERBB2, PKM, L3MBTL1, PPT2, SELENON, MAPK1IP1L, MSI2, PAX6, SLC16A4, CDH6, RASD1, BBOX1, PKD1, ZHX1, DYNC2LI1, TGFB2, RAMP1, GCN1, WHR1, SPPL2B, LRP4, SFRP4, ACTN1, RGMA, PPIC, TLK1, ATP1A2, TGFB1I1, STK36, KBTBD2, HDAC9, CRY1, SSBP4, ELOVL2, NCOA1, ACSS3, SDR39U1, PDIA4, ECE1, CEP112, ITGA3, TYW1, TPST1, IGF1R, SPRED2, MOK, OSMR, HYCC1, SPTBN1, C1orf122, F3, BMP1, CDC42EP4, PON2, ZNF423, PROX1, SCG5, AEBP2, CDH2, IGDCC4, CRIM1, TP53, FABP5, LGR4, IFT70A, HSPBP1, MT1F, RORB, GPI, DGKG, C1R, TSEN34, MATN2, TARBP2, TMEM67, KLHDC9, TNFRSF19, TLE1, LGALS3, TCIM, RARRES2, CALD1, TEAD1, AVIL, ZC3H14, SLC35G2, PCDHGC3, MT3, RHOBTB3, BMPR1A, CLDN12, SDC3, ARHGEF17, TTLL4, HEPN1, MCFD2, CCDC136, PAM, GPRC5B, EXTL3, RAB34, MYO5C, ADAMTS9, ADGRL2, GDPD2, LTBP1, POLRMT, FAM120C, HMG20B, CHPF, FAM181A, ACSBG1, LAMB2, PCED1A, AQP4, TCTA, MED12L, CARMIL1, PLEKHA4, PTPRA, NAALADL2, RRP8, POMGNT1, DMD, COL4A1, ECI1, MLC1, FLNC, TSC22D4, B4GAT1, PCDHGB7, ELN, PRSS23, TENM3, HRH1, STK17A, PPP1CB, FZD3, PTPN13, PCDHB13, WDR35, AGFG2, CDK14, PDPN, WEE1, RYR3, KCTD1, NR2F1, SDF4, PLS3, BCR, ACTN4, MT1M, ZFHX4, TIMP1, STK33, SPTSSA, TNC, ECI2, SATB2, EFNB2, IPO4, GADD45GIP1, AGPAT5, FRMD3, MT1E, SMAD1, HIF3A, ASS1, SLAIN2, ASPH, SNRNP70, HEPACAM, BCKDHB, CETN2, TIMP3, SSX2IP, BGN, PTPN12, CDK6, SPRY4, PDLIM3, NCOR2, LONRF1, SALL2, DOCK7, GJA1, SLC4A4, ACSL3, FZD7, S100A16, ARC, CHN1, IGFBP5, COL16A1, TMEM47, BCL9, DMPK, IGFBP7, ARL1, PCDH9, HSPB6, POR, MEIS1, DLG5, COL1A2, ERRFI1, SOX15, TCTN1, WDR41, DENND2B, LAMA5, MFAP4, TCTN2, MCCC2, SALL1, DAG1, PTPN14, CYREN, MKLN1, DCP1B, EYA2, PTPRF, SLC25A25, C11orf96, MSX1, MGLL, CPNE5, OBSL1, CHMP2A, PDGFC, PAF1, C1S, TPM2, FAM107A, FAT1, GPM6B, ITPRID2, PTAR1, BBS2, TNFAIP6, MAPK4, NMB, ZNF275, CNR1, ITGA7, JAM2, MAU2, BAG5, AASS, SLCO1C1, FAM168A, TMEM205, ZIC1, NNMT, HNRNPC, GRAMD2B, ATP13A4, LRRC17, RHPN2, CNTNAP1, NRN1, RBM42, KDELR1, SPRY1, PEX10, TMEM248, UNC45A, CA12, TRIM47, SBDS, GAS1, RAB13, EPDR1, PEX19, SORBS3, TTC32, EPAS1, EMILIN3, WASL, NDP, PINLYP, CAPN2, RNF11, SLC25A18, CADM1, COQ10A, TNS2, BEST3, ABHD4, CLIC4, MRPS12, ZNF395, FGFRL1, PDGFD, PRRX1, ATP1B2, ZNF181, FKBP10, UBXN8, INAFM1, CCNYL1, PDGFA, ZNF608, ALDOC, TTC23, PEBP1, ZNF83, METTL3, FHIP2B, KIRREL1, SAMD4A, LZTS1, MLEC, VRK3, CCN1, CAV1, BRAT1, ERLEC1, PIAS3, ERC1, RHBDF1, GRIK1, FKBP9, KLHDC2, SLC38A3, EFEMP1, RIN1, PACRG, LRRC8A, EGR1, MRTFB, PRKD1, SNX21, SMG6, DKK3, CSRP2, CXXC5, APP, DNPH1, PCDHB8, ITGB4, ENKUR, DTNA, MZF1, AUTS2, KCTD6, RHOJ, EGFR, SERPINH1, ECH1, SCRN1, RFTN2, RGS6, HSPA9, NUDT4B, SLC12A4, PPP1R1C, LRRC47, ASAP3, RHOC, THBS4, MATCAP2, SPACDR, PDLIM4, NPNT, TCTN3, MOXD1, LRP1, CAMK2D, RDH10, KLHDC8A, RCAN1, FRS2, USE1, GOLGA8B, TCEAL1, HSPB1, FEM1C, TENT5A, GFPT2, ZNF444, WWTR1, CD151, ZNF606, PLOD2, MEGF8, RFXANK, FSTL1, HOPX, PRMT5, IMMP2L, CLSTN1, LAMA2, NRSN2, HAP1, TUBB4B, ADD1, CDKN2C, GSG1L, CITED1, SLC41A1, NEK6, EMP1, MUL1, DNALI1, COX6B1, GLIS3, ZCCHC10, CNOT12, SIN3B, SFXN5, CAPRIN2, GADD45A, ITFG1, BICD1, PCDHGA11, PIPOX, PRICKLE1, ZFTRAF1, TLE2, PHKG1, AK4, KANK2, TNFRSF21, COL28A1, PDZD2, IFT43, CFI, ZBED6, ZNF227, FERMT2, PMP2, PHB1, DMWD, POSTN, SORBS1, TLE6, SLC2A1, DYNC2H1, HIBADH, ZNF436, CNPY4, PTGFRN, ALDH1L1, GALNT11, FOXG1, ZHX3, BET1, GLI3, OTX1, PCSK1, C19orf18, ZBTB20, SCARA3, SLC44A2, C1QTNF3, GAB1, TMED1, RFX4, TFPI, B3GLCT, BCL2L2-PABPN1, FZD5, ADGRV1, TRIM9, FIGN, GNG11, SRPX, LRRC23, MYO6, EHD2, CLU, TSKU, NKAIN3, CORO2B, TNFRSF12A, ABLIM1, MEST, SRPX2, FGFR1, PPP2CB, CNOT4, PCDH18, SLC16A1, KCNE4, EPHA3, TMEM132A, GANAB, TMEM158, RNF180, TXNDC15, COQ8B, METTL1, GNA12, RBMS3, ID4, TRIM4, WASF3, CTSF, PGM2L1, MYO16, BBS1, LFNG, EPHA4, SLC35F5, RAB36, ACTN2, NOTCH2, LRIG1, SUOX, PAN2, CNTNAP3B, MEOX2, PKIG, MAP2K5, DPY19L3, CHST7, LCAT, FABP7, CHCHD5, MTA1, PLPPR4, KCTD3, DOK5, RAB3GAP2, GOLIM4, MGST1, SPAG16, PBX1, NTNG1, CNN3, ZDHHC17, CALU, PCOLCE, AEBP1, ABL1, AGMO, MID1, DALRD3, LYPD1, RIDA, GLG1, FBXW7, COPS7A, LIFR, ANKRD35, ETFRF1, P4HTM, MDP1, PSRC1, FGFR3, FUBP3, MAP3K12, AKT2, SUPT5H, ANGPTL1, GFAP, HEY1, FAM156A, COL4A2, FTSJ3, SGCE, CNGA3, GPC4, EFHC1, ZNF446, SSBP2, IGF2, PARP3, PLOD3, NEK11, PPP2R1A, ADAR, ALDH5A1, IFT140, KLHL4, SPARCL1, CCNL2, CPNE4, MYC, AGT
Column: ADVS-12-2406624-s002.xlsx-Table_S2-Unnamed_13

Paper: PMC11831569 (part 3 of 10)
